Gene lists read by software from the paper's tables and supplementary files (Rummagene). Names were converted to human gene symbols, whatever the organism studied; row order is not kept.

Genes (159): A4GALT, ADAM15, ADM, ALS2CL, ANGPTL4, AP1M2, AP1S1, APOBEC3C, ARHGEF18, AXIN1, B3GNT3, BIK, BTG2, C1orf116, CD44, CDC42EP2, CDH1, CELSR1, CHAC1, CLDN4, CNKSR1, CORO2A, DAPP1, DOK4, DSC2, DSG3, DSP, EFNA1, EFNB1, EGFR, EHF, ELF3, EPCAM, EPPK1, EPS8L1, ETHE1, EVPL, EXT2, F3, FBXL18, FERMT1, FGD6, FGFBP1, FLNB, FST, G0S2, GJB3, GJB5, GLTP, GRB7, GSDME, HBEGF, HES2, HMGA2, IER3, IRF6, ITGB4, ITGB6, JUP, KRT1, KRT10, KRT13, KRT14, KRT15, KRT16, KRT17, KRT18, KRT19, KRT2, KRT20, KRT4, KRT5, KRT6A, KRT6B, KRT6C, KRT7, KRT71, KRT74, KRT75, KRT77, KRT78, KRT79, KRT8, KRT80, KRT9, LAD1, LAMA3, LAMA5, LAMB3, LIMK2, LLGL2, LRRC8E, LSR, MPZL2, MST1R, NQO1, NR2F6, OCLN, PCDH1, PDGFB, PDLIM1, PI3, PIP4K2C, PLAGL2, PORCN, PPL, PPP1R13L, PRRG2, PRSS8, PTGES, RAB11FIP1, RAB25, RAB3D, RAP1GAP2, RASSF7, RELB, RHBDF2, RHOD, RHOF, RIPK4, RPS6KA4, S100A14, S100A2, SCEL, SCNN1A, SDC4, SEMA3F, SFN, SH2D3A, SH3BP1, SHC1, SLC10A3, SLC12A4, SLC35F2, SLPI, SMAGP, SOX15, SPINT1, SSH3, ST14, STXBP2, TACSTD2, TAPBP, TBC1D2, TFCP2L1, TGFA, THBD, TJP1, TMEM40, TMPRSS4, TNFRSF10B, TNFRSF21, TNFSF9, TNK1, TSPAN1, TUFT1, XYLT2, ZBED2, ZFYVE21
Column: elife-59073-fig6-data1.xlsx-Panel_D-rowname
Caption: expression. Ku 70/80 serves as an internal loading control. Source data is available in **Figure 6—source data 1**  Raw data for Figure 6

Genes (132): A4GALT, ADAM15, ADM, ALS2CL, ANGPTL4, AP1M2, AP1S1, APOBEC3C, ARHGEF18, AXIN1, B3GNT3, BIK, BTG2, C1orf116, CBLC, CD44, CDC42EP2, CELSR1, CHAC1, CLDN4, CNKSR1, CORO2A, DAPP1, DOK4, DSC2, DSG3, EFNA1, EFNB1, EGFR, EHF, ELF3, EPPK1, EPS8L1, ETHE1, EVPL, EXT2, F3, FBXL18, FERMT1, FGD6, FGFBP1, FLNB, FST, G0S2, GJB3, GJB5, GLTP, GRB7, GSDME, HBEGF, HES2, HMGA2, IER3, IRF6, ITGB4, ITGB6, JUP, KRT17, KRT6A, KRT7, LAD1, LAMA3, LAMA5, LAMB3, LIMK2, LLGL2, LRRC8E, LSR, MPZL2, MST1R, NQO1, NR2F6, PCDH1, PDGFB, PDLIM1, PI3, PIP4K2C, PLAGL2, PORCN, PPL, PPP1R13L, PRRG2, PRSS8, PTGES, RAB11FIP1, RAB25, RAB3D, RAP1GAP2, RASSF7, RELB, RHBDF2, RHOD, RHOF, RIPK4, RPS6KA4, S100A14, S100A2, SCEL, SCNN1A, SDC4, SEMA3F, SFN, SH2D3A, SH3BP1, SHC1, SLC10A3, SLC12A4, SLC35F2, SLPI, SMAGP, SOX15, SPINT1, SSH3, ST14, STXBP2, TACSTD2, TAPBP, TBC1D2, TFCP2L1, TGFA, THBD, TMEM40, TMPRSS4, TNFRSF10B, TNFRSF21, TNFSF9, TNK1, TSPAN1, TUFT1, XYLT2, ZBED2, ZFYVE21
Column: elife-59073-fig2-data1.xlsx-B-_xCellGenes_l2fc_SCCOHT-Gene
Caption: and proteins identified in common from the epithelial signature. Source data is available in **Figure 2—source data 1**  Raw data for Figure 2

Genes (42): CDH1, DSP, EPCAM, KRT1, KRT10, KRT12, KRT13, KRT14, KRT15, KRT16, KRT17, KRT18, KRT19, KRT2, KRT20, KRT23, KRT24, KRT25, KRT26, KRT27, KRT28, KRT3, KRT4, KRT5, KRT6A, KRT6B, KRT6C, KRT7, KRT71, KRT72, KRT73, KRT74, KRT75, KRT76, KRT77, KRT78, KRT79, KRT8, KRT80, KRT9, OCLN, TJP1
Column: elife-59073-fig2-data1.xlsx-C-_KnownEpithelial_l2fc_SCCOHT-Gene
Caption: and proteins identified in common from the epithelial signature. Source data is available in **Figure 2—source data 1**  Raw data for Figure 2

Genes (171): A4GALT, ADAM15, ADM, ALS2CL, ANGPTL4, AP1M2, AP1S1, APOBEC3C, ARHGEF18, AXIN1, B3GNT3, BIK, BTG2, C1orf116, CBLC, CD44, CDC42EP2, CDH1, CELSR1, CHAC1, CLDN4, CNKSR1, CORO2A, DAPP1, DOK4, DSC2, DSG3, DSP, EFNA1, EFNB1, EGFR, EHF, ELF3, EPCAM, EPPK1, EPS8L1, ETHE1, EVPL, EXT2, F3, FBXL18, FERMT1, FGD6, FGFBP1, FLNB, FST, G0S2, GJB3, GJB5, GLTP, GRB7, GSDME, HBEGF, HES2, HMGA2, IER3, IRF6, ITGB4, ITGB6, JUP, KRT1, KRT10, KRT12, KRT13, KRT14, KRT15, KRT16, KRT17, KRT18, KRT19, KRT2, KRT20, KRT23, KRT24, KRT25, KRT26, KRT27, KRT28, KRT3, KRT4, KRT5, KRT6A, KRT6B, KRT6C, KRT7, KRT71, KRT72, KRT73, KRT74, KRT75, KRT76, KRT77, KRT78, KRT79, KRT8, KRT80, KRT9, LAD1, LAMA3, LAMA5, LAMB3, LIMK2, LLGL2, LRRC8E, LSR, MPZL2, MST1R, NQO1, NR2F6, OCLN, PCDH1, PDGFB, PDLIM1, PI3, PIP4K2C, PLAGL2, PORCN, PPL, PPP1R13L, PRRG2, PRSS8, PTGES, RAB11FIP1, RAB25, RAB3D, RAP1GAP2, RASSF7, RELB, RHBDF2, RHOD, RHOF, RIPK4, RPS6KA4, S100A14, S100A2, SCEL, SCNN1A, SDC4, SEMA3F, SFN, SH2D3A, SH3BP1, SHC1, SLC10A3, SLC12A4, SLC35F2, SLPI, SMAGP, SOX15, SPINT1, SSH3, ST14, STXBP2, TACSTD2, TAPBP, TBC1D2, TFCP2L1, TGFA, THBD, TJP1, TMEM40, TMPRSS4, TNFRSF10B, TNFRSF21, TNFSF9, TNK1, TSPAN1, TUFT1, XYLT2, ZBED2, ZFYVE21
Column: elife-59073-fig2-data1.xlsx-D-Curated_Epithelial_Signature-Gene
Caption: and proteins identified in common from the epithelial signature. Source data is available in **Figure 2—source data 1**  Raw data for Figure 2

Genes (49): ADAM15, ANGPTL4, AP1S1, ARHGEF18, CD44, CDC42EP2, DSP, EFNB1, EGFR, EPPK1, ETHE1, EXT2, FBXL18, FGD6, FLNB, GLTP, HMGA2, JUP, KRT14, KRT16, KRT17, KRT18, KRT19, KRT6A, KRT8, LAMA5, LLGL2, LSR, OCLN, PDLIM1, PIP4K2C, PPL, PPP1R13L, RAB11FIP1, RASSF7, RELB, RHOF, RIPK4, S100A2, SCEL, SFN, SHC1, SLC12A4, SSH3, STXBP2, TAPBP, TJP1, TNFRSF10B, TUFT1
Column: elife-59073-fig2-data1.xlsx-F-ProteinRNA_Epithelial-Gene
Caption: and proteins identified in common from the epithelial signature. Source data is available in **Figure 2—source data 1**  Raw data for Figure 2

Genes (170): A4GALT, ADAM15, ADM, ALS2CL, ANGPTL4, AP1M2, AP1S1, APOBEC3C, ARHGEF18, AXIN1, B3GNT3, BIK, BTG2, C1orf116, CBLC, CD44, CDC42EP2, CDH1, CELSR1, CHAC1, CLDN4, CNKSR1, CORO2A, DAPP1, DOK4, DSC2, DSG3, DSP, EFNA1, EFNB1, EGFR, EHF, ELF3, EPCAM, EPPK1, EPS8L1, ETHE1, EVPL, EXT2, F3, FBXL18, FERMT1, FGD6, FGFBP1, FLNB, FST, G0S2, GJB3, GJB5, GLTP, GRB7, GSDME, HBEGF, HES2, HMGA2, IER3, IRF6, ITGB4, ITGB6, JUP, KRT1, KRT10, KRT12, KRT13, KRT14, KRT15, KRT16, KRT17, KRT18, KRT19, KRT2, KRT20, KRT23, KRT24, KRT25, KRT26, KRT27, KRT28, KRT3, KRT4, KRT5, KRT6A, KRT6B, KRT6C, KRT7, KRT71, KRT72, KRT73, KRT74, KRT75, KRT77, KRT78, KRT79, KRT8, KRT80, KRT9, LAD1, LAMA3, LAMA5, LAMB3, LIMK2, LLGL2, LRRC8E, LSR, MPZL2, MST1R, NQO1, NR2F6, OCLN, PCDH1, PDGFB, PDLIM1, PI3, PIP4K2C, PLAGL2, PORCN, PPL, PPP1R13L, PRRG2, PRSS8, PTGES, RAB11FIP1, RAB25, RAB3D, RAP1GAP2, RASSF7, RELB, RHBDF2, RHOD, RHOF, RIPK4, RPS6KA4, S100A14, S100A2, SCEL, SCNN1A, SDC4, SEMA3F, SFN, SH2D3A, SH3BP1, SHC1, SLC10A3, SLC12A4, SLC35F2, SLPI, SMAGP, SOX15, SPINT1, SSH3, ST14, STXBP2, TACSTD2, TAPBP, TBC1D2, TFCP2L1, TGFA, THBD, TJP1, TMEM40, TMPRSS4, TNFRSF10B, TNFRSF21, TNFSF9, TNK1, TSPAN1, TUFT1, XYLT2, ZBED2, ZFYVE21
Column: elife-59073-fig5-data1.xlsx-Panel_A_B-Gene
Caption: (e) IGV browser tracks of two epithelial signature loci. Source data is available in **Figure 5—source data 1**  Raw data for Figure 5

Paper: PMC7813545
